Paper: PMC3690947 (part 2 of 3)
Source: Rummagene, which extracts columns of genes from supplementary tables. Genes are given as human symbols even where the study used another organism, and not in the table's order.

Column: NIHMS455856-supplement-8.xls-Fine_modules_regulators-Unnamed_1
Caption: both the increased number of interactions, and the finer regulatory program (Supplementary Fig. 10, **Supplementary Table 7**)
Genes (535): SMAD7 IRF9 SMAD5 ASF1B CIITA FOXD3 ZHX2 HES1 ATF3 TOX PAX1 MBD2 FOXS1 PA2G4 NFIA MAFB POU2F1 TLE5 ATF4 TFDP1 E2F3 MEF2D POU2F3 NR1D1 JDP2 NR2F2 NFKBIA FOXP1 NFE2 ZEB1 SOX14 ELK3 HMGA2 CSRNP1 RBL2 FOXP4 MECOM KLF1 ETV1 TAF1 KLF3 STAT4 CEBPB TAF2 CBX1 PRMT5 ZFHX3 IRF8 TRIM28 FOXL1 PHF5A VDR HIVEP3 LZTR1 ZFP36L2 BMAL1 HIVEP2 TCF7 AFF3 SP4 TCF12 KDM5A HBP1 ETS1 BCL11B NAB2 RARB RUVBL1 MGA TAF1A ARID2 FOS BTAF1 SOX9 NPM1 SCMH1 SP3 NAB1 MSL3 LCOR CTBP2 CEBPD BBX KMT2E CREG1 FOXO1 PRDM1 ZMYND11 GATA1 FUS ARID5A PML CUX1 GATA6 STAT5A PFDN1 SMAD1 SOX30 SPI1 SMAD4 CEBPA MSX1 BACH2 HLTF SUV39H2 HOXA9 FOXE3 TSC22D1 ZBTB16 ARID4A BRD8 PKNOX1 PHF21A NFATC1 RREB1 ATF7IP HMGN3 ARID3A ARID3B PURB FOXC2 ZBTB38 ID3 EED HDAC5 IRF1 AFF4 CBX7 RARG TFEC SUV39H1 ELOF1 MYCN IRF3 ETF1 TP53 KAT2A NOLC1 E2F2 NPAT GATA3 MSC NCOA7 L3MBTL2 NKRF SOX13 DACH1 NOTCH3 DTX1 ERG ELF1 CREB3 MYBL2 KLF2 CNBP IKZF4 GPBP1 MYNN ETS2 NFYA HOXC4 SMARCA2 LMO4 DTX3L RERE GATA2 NFIB ZBTB7A TWIST2 ARID1B EGR2 PROX1 BHLHE40 RLF MLXIP GFI1 SATB1 TCF3 AR BCL3 JUNB EBF1 RBL1 MYB DDX3X KLF13 KLF8 SOX7 TCEAL8 TWIST1 MEOX2 ZGPAT SMARCB1 ZHX1 SP110 KLF6 TAF11 HOXA6 NFAT5 MYC INSM1 TCF7L2 MLLT3 CLOCK IRF6 MAF MYSM1 KDM5B KMT2A RFX7 PLAGL1 EGR3 NCOA3 BHLHE41 ZBTB25 TFDP2 HDAC1 STAT3 FOXJ3 RXRA SMARCD2 ETV5 IKZF2 DNMT1 GFI1B AFF1 CBY1 POU2AF1 CHD9 MEIS1 BRD7 NR3C2 NCOR1 PAWR CEBPG JUND PBX1 STAT2 PTTG1 WWTR1 SMARCD1 PPARG JMJD1C HCFC1 SALL2 KDM1B ATF6B SOX21 RELB RBBP4 PRDM5 NR1H3 LYL1 CREB3L2 SOX18 CBX4 FOXD4 GLIS2 PADI4 RUVBL2 SMAD2 LDB2 NR2C1 DPY30 ACTL6A AHR EHF MYEF2 NCOA2 HMGB1 MEF2C ENO1 IRF7 RBBP7 PLAG1 POU4F2 AHCTF1 MITF SETDB2 UHRF1 SPIB NFKB1 ID2 RNF2 SMYD1 RNF141 NFE2L1 CBX5 NFYB MORF4L2 ARID5B RBPJ NFATC4 DNMT3A ELK4 CREB3L1 EYA1 PRRX1 TRIM25 ILF3 NCOA4 EZH1 EYA2 ZBTB33 PHTF1 AEBP1 SMARCC1 BATF CBX2 FOXP2 TCF4 BCL11A HDAC7 IKZF3 KLF10 ATF2 KLF4 ID1 BACH1 WDR5 FOXO3 NFE2L2 SMARCA5 SMARCE1 ECSIT TEAD1 TGIF1 CARF KLF12 TCF15 BAG1 KDM5D KAT6A CREBBP DMTF1 CARM1 CITED2 HNF4A SAP18 TBX21 PNN RORA CREM STAT6 CEBPZ FOSL2 NCOA5 HDAC10 ETV3 LMCD1 NFKBIE KMT2C HOXA7 CHD7 CHD3 NSD3 MTF2 FUBP1 FOXK1 AEBP2 PPARD PIAS1 SOX4 REST ZNF318 TRERF1 RFX5 ASH1L PBRM1 PRMT7 FOXJ2 SPIC HIF3A ZBTB7B TCF19 GABPB1 HAT1 MYCL SUPT20H PHF1 TFEB BPTF PHB2 FOXO4 PATZ1 HIF1A ASF1A SP100 HIVEP1 NSD2 NR3C1 PAX5 ETV6 ZEB2 EGR1 LMO2 TRPS1 CCNT2 STRN3 HIC1 YEATS4 SNAI3 RORC PKNOX2 ENY2 STAT5B CHURC1 HMGB2 BCL6B AATF E2F6 NFIX E2F8 HES6 SOX5 ATAD2 XBP1 NFATC2 ASH2L ATF7 E2F1 YBX3 SNAI2 FHL2 NR4A2 IRF5 PRDM9 SREBF2 CEBPE FOXN2 NR5A2 KDM2B SKIL E2F4 HOXB7 MEOX1 TBX6 HDAC4 RFX3 RCBTB1 SMAD9 MEF2A HLX HHEX RARA POU6F1 CBX3 TRIM14 SP140 KDM3A NFKB2 HDAC2 TCF25 NR1D2 ARID4B ESR1 NR4A3 MAFF TAF4B EOMES BCOR MXD1 RUNX3 MXD4 NPAS2 BAZ1A E2F7 ITGB3BP SMAD3 GATA4 JUN TAF9 KLF15 COPS2 MEIS2 MTA1 LEF1 MYCBP IRF2BP2 FOXM1 NR4A1 FOXP3 KCNIP3 TEAD2 IRF4 BATF3 HLF KLF9 REL RCOR2 PCGF2 MEIS3 IKZF1 TCF20 LRRFIP1 EPAS1 HOXD8 HDAC9 ATOH1 CBFA2T3 ASCC1 ZFPM1 FLI1 PBX2 CREBL2 ATF6 ARID1A FOXN3 POU2F2 PIAS3 MYBL1 NFATC3 KLF7 BCL6 CTCF HOXB3 ZNF219 LPP HDAC6 FOSB HDAC3 THRA BCLAF1 HSF2 KDM6A KDM6B VEZF1 RUNX2 NFIL3 BUD31 RUNX1 SUZ12 STAT1 PBX3 SMYD3

Column: NIHMS455856-supplement-7.xls-Coarse_modules_motif_enrichment-Unnamed_1
Caption: for coherent functional annotations, cis-regulatory elements (Supplementary Table 5), and binding of transcription factors (**Supplementary Table 6**)
Genes (68): FOXA1 POU5F1 FOXP2 NR2C2 NFYA GATA2 CEBPB HSF1 E2F6 PPARGC1A NFYB SREBF2 FOXO1 ZNF263 STAT2 STAT1 RELA CEBPA BCL3 TAL1 MAX MYCN BCL11A E2F1 ZZZ3 SREBF1 FOXA2 NRF1 AR ZFX RXRA GTF2B NELFE STAT6 STAT3 ETS1 TCF7L2 PPARA ZBTB33 SIX5 TAF1 HEY1 SPI1 JUND NANOG EGR1 FOSL2 HNF4A E2F4 SOX2 TCF3 GATA1 SRF CDX2 EBF1 KLF4 TCF12 BATF ATF3 YY1 SP1 STAT4 POU2F2 REST FOS IKZF1 PBX3 IRF4

Column: NIHMS455856-supplement-7.xls-Fine_modules_motif_enrichment-Unnamed_1
Caption: for coherent functional annotations, cis-regulatory elements (Supplementary Table 5), and binding of transcription factors (**Supplementary Table 6**)
Genes (50): TCF3 SPI1 NFYA BATF SREBF1 TAL1 TCF12 ZBTB33 STAT3 SIX5 REST NFE2 NANOG NRF1 MYCN IRF4 NELFE FOXA2 STAT6 ZZZ3 SREBF2 ATF3 STAT2 E2F1 POU2F2 BCL3 RELA STAT1 SOX2 GTF2B CEBPB SP1 NFYB FOS E2F4 CEBPA YY1 STAT4 FOSL2 E2F6 TAF1 NR2C2 BCL11A GATA1 MAX ETS1 SRF HEY1 EBF1 JUND

Column: NIHMS455856-supplement-3.xls-GN_upregulated-Unnamed_1
Caption: under-expressed genes for each of the main eleven lineages, compared to all other lineages (**Supplementary Table 2**)
Genes (576): ABCA13 TBC1D2 KLHL12 PKM FBXO30 LONRF1 IL1B MGST1 ATG7 CCDC126 STX11 TXN CD300LD FAM111A REEP3 SCHIP1 MED31 CKLF KDM6B AGO4 ARRDC4 NT5C2 CHST15 PLEKHM1 TNFSF14 PADI4 MOB3A FAM107B RTP4 IGF1R PILRA DMWD MGAM CYB5R4 HCLS1 CHST11 ARSG WIPI1 OAS2 APBB1IP ABTB1 CD44 CHST12 DGAT2 ARG2 USP46 GADD45A SLPI STEAP4 PBX1 OLFM4 SNRK ACSL1 RNF144A GYS1 SCRG1 SIGLEC5 SH2D3C BST1 RNF149 SEC14L1 TNF GLRX SFXN5 YPEL3 KSR1 ARHGAP23 MXD1 PPP1R3B CDC42EP2 SLC40A1 NOS1AP ASPRV1 ORM1 CLEC4E SPATC1 UPP1 IGFBP6 ADPGK DENND5A IL1R2 TRIM16 ACP3 MAX PTEN DRAM1 G0S2 MBOAT7 C5AR1 FGD4 CAMP ASXL1 CLEC4D ACAP2 SLC26A11 SEMA6B CKAP4 SLC35D2 DSTN PELI2 PNPLA2 GLIPR2 TESK2 GPSM3 MMP25 OASL NCF4 SBNO2 ETS2 ZBTB42 PRAM1 CSF3R TUT7 RGS14 ARL11 UGDH RABAC1 LRG1 TDRD7 PSTPIP1 FOXN2 TMEM184B CD177 ALAS1 MCU GCNT2 ETFRF1 PYGL BCL3 SKAP2 CLIP1 PURG ABHD5 TMEM71 SVIL NDRG1 RFLNB PRR13 HCAR2 FPR3 TTLL3 CDS2 WDTC1 TIMP2 TWF2 NFE2L2 FOSL2 NUMB HDC AMPD3 TALDO1 ATP6V0A1 TARM1 COX17 MPZL3 BNIP3 IQGAP1 LILRB4 PDE7B SLC66A3 METTL9 MICU1 MYADM P2RY13 IL1RN SNAP23 DENND1C XYLT1 SLC9A6 CSNK1E OSGIN1 MIER3 IL18BP ANO10 OAZ2 GPR84 PALM HACD4 CDC42SE1 SFT2D2 VAV3 TMEM40 DENND3 PPP1R3D GDI1 ANXA11 HK3 PEDS1 KLF7 RALB BMPR1A RHBDF2 RAB31 FLOT2 MTMR6 EIF4E3 LYST OPTN LPCAT2 SC5D MAP3K9 SLC2A6 PTAFR PNPLA7 QSOX1 LRRC8D LASP1 MRPL33 RETREG1 MAGI3 SNX20 THBS1 ENTPD1 FHIP1B RALGPS1 TLR4 MAP3K15 ANKRD22 CPNE3 FHL3 CSF2RA ATXN10 PCYT1A ZSWIM4 VASP RAB11A RASSF3 KLHL2 THAP6 CEBPD SLC16A3 UGT1A9 PI16 RAP2C SLC2A3 CASP4 GGT5 LILRA6 MFSD6 MYD88 LBR GDA KDM7A SLC71A2 TXNIP ISG20 NLRP3 ANXA1 MIDN SLCO4C1 S100A8 VEGFA ST3GAL5 ADAM8 HBP1 TXNL4B HEXIM1 ELOVL1 DHRS9 CSF2RB LHFPL2 AGL RNASEL B4GALT3 ITGAM TNFAIP2 BIN3 DGAT1 PGD AGAP1 RAB32 MID1IP1 SRPK2 PGS1 LITAF CMPK2 CAPNS2 CTNNBIP1 N4BP1 RHOU EHD1 STON2 NCF1 IFNLR1 CD33 ID1 NCF2 FURIN DOP1B ACADSB YPEL5 TRPM2 SORL1 RNF181 CCPG1 SLC35A5 ARMC7 CTSE RSAD2 CCNYL1 SLC31A2 ATG3 CAP1 FLOT1 NDEL1 DMXL2 TNFSF13B PBX2 PHOSPHO1 PREB ISG15 OSBPL9 DDX60 MAP2K3 ATP6V0D1 NOCT AP3S1 SLC27A4 FES TBX6 OLFML2B TOB1 UGP2 SLC6A6 AQP9 MOV10 LYSMD3 RDH12 IRF9 NFE2 IL15 INTS12 GSDME TBC1D15 EIF4EBP1 CASK ARID5A CLEC7A CPD MYO1D ANTXR2 EGLN3 CSF1 MINDY1 TMEM140 NARF FAS S100A11 NINJ1 TRIB1 S100A9 PTTG1 MTUS1 SQOR TREM1 RCHY1 PRKAG1 ATP11A DGKH NBEAL2 INPP4A ZFAND4 TINAGL1 SMOX TMEM43 MBNL2 FMO5 CARD10 ACOD1 ARRB2 CD84 PLAC9 CD9 FAM114A1 SIDT2 INHBA PSTPIP2 TNFRSF1A LTB4R PIP5K1B LCP1 PFKFB4 SIPA1L2 KBTBD7 ALDOA RAB44 RPS6KA2 ANKRD33B RELL1 KCNJ2 LRRFIP2 CLEC5A SLC2A1 HIPK1 PALS1 MMP9 EDNRA GCNT1 DOK3 BLOC1S3 PXN SLC7A11 PDLIM7 ATP6V0C SUN2 GSR TSC22D4 IER3 APOBR PDLIM2 LIMS1 KMT5A DHX40 ADIPOR1 TPCN2 HP SGMS2 GBE1 BMX OSTF1 IL1RAP C3 SELENON P2RY2 SPP1 RASIP1 FGD3 CHI3L1 TMCC1 CDC42EP4 GABARAP CDK2AP2 SNTB2 PLP2 YAF2 KRAS LTF ATP6V1G1 ARAP3 RIN3 CD101 TBC1D14 SYNE1 PHYH FBXO31 MOCOS TLR2 MXI1 CARHSP1 CERS6 SLC22A15 GRINA RAB3D OLR1 OAS3 LILRB3 RND1 SRGN C5AR2 F5 ATRN RIT1 PPP1R2 FRAT1 SESN2 SLC66A2 PRDX5 VCL RHOG CRISPLD2 PBXIP1 MPC1 IFITM1 COL1A1 ATP6V1E1 OVGP1 CD300LF NDST1 ALDH3B1 GCA ARID3A POR HNMT INPP5A NTNG2 MAPK13 DNMBP HSPBAP1 CAPN1 HLX MSRA CCR1 HDAC4 AGPAT2 AMOTL2 CXCR2 AMN1 STXBP2 PTGER2 SNX27 GALM RLF SCP2 BRAF HPCAL1 ARRDC3 CYB5R1 IRAK3 MAP1LC3B BID OSM ATXN7L1 MMP8 MEGF9 LMTK2 RAB11FIP1 NUDT4 RELT DCK GMIP PGM1 ZYX PAG1 JDP2 CCDC88B ARPC5 HACD2 CD300LB EVI2A RGS19 FBXL5 TLR6 LCN2 RBMS1 ARPC3 IL36G CMTM6 GLIPR1 STK40 SLC16A6 ALOX5 TMEM156 S100A6 RIOK3 PDPN TACSTD2 PDLIM5 GSN CDKN1B OPLAH GAPT RNF11 CDC42EP3 VPS54 AGRN PLSCR1 CHM MGLL TBC1D23 CLN3 MSRB1 ORAI1 CAMKK1 GNG12 ACOT1 USP32 CPNE2 TIRAP OGFRL1 DHRS7 TMEM154 ACTA2 PGLYRP1 SNX18 SEPHS2 CDKN2D

Column: NIHMS455856-supplement-3.xls-GN_downregulated-Unnamed_1
Caption: under-expressed genes for each of the main eleven lineages, compared to all other lineages (**Supplementary Table 2**)
Genes (1316): NMT2 LRP6 AVEN PPID GINS4 AQR TAF15 RCC2 HUWE1 ADI1 DENND1A IPO7 ERI1 SNRNP25 PPM1G CETN3 FLNB PSMA7 RFWD3 PANX1 PGM2L1 UCHL3 GSPT1 ZNF318 PNN C2CD3 TIMM10 MTAP SELENOI HARS1 ALG8 DYRK2 NOP58 IMPDH2 LRPAP1 NUDT14 LYRM4 CINP SKIC3 WDR76 CACYBP ADCY7 DDX50 TRIM37 HDGF NANS TPK1 PDCD4 WDR36 ABRAXAS1 TEX10 HSPA8 FAIM ILF2 MRPS18B FUNDC2 NOL6 HDDC2 IFT140 CAD AP1G2 COG5 SLC1A5 SLC16A1 NUP35 TDP1 ZFAND1 ANKRD49 SMYD2 SRSF1 SNRPA1 ZNRD2 HNRNPA3 EIF3I CTDSPL2 RNMT XPO7 SMAD5 HYOU1 NUP88 ST13 KDSR RNPS1 SYNC DGCR8 SLC41A1 NPAT ATP5MC3 DHCR7 POLK SMG6 PGGT1B SMARCD1 RPS28 FUBP1 NSUN2 IARS1 FOXN3 RPL22 CHST14 PARP1 GNL2 RAD18 RPL26 ECHS1 EIF3A RPL32 ZBTB45 CCT5 TUBG1 RACGAP1 ATP5MC1 KCTD3 BIN1 PATZ1 TP53 MRTFB SYNCRIP RPF1 PPAN PRDX2 TTC3 PPIA SNRPD2 YTHDC2 LRBA GNE HCFC1 RPTOR MCM7 DDX31 WDR18 RPL8 SDHAF1 ANKRD10 RFC4 METTL4 HSD17B12 FKBP3 SLC35A4 RBM3 RAVER1 TAGAP BANF1 CHORDC1 ALYREF RABEP1 DNAJC2 TSR2 PRPS1 ISG20L2 IPO5 ERH IDH3A SNRPF PRMT1 TRIM28 HELZ IFRD2 ANKMY2 IMMP1L MPHOSPH9 TUBGCP5 HNRNPA1 SUV39H1 CCNH NUP205 TSHZ1 DHX9 COPS3 TOE1 BMS1 RECQL PPA1 GRAMD4 UBE2Q2 TRIM44 SLC33A1 DKC1 PARP11 MT-ND2 ASF1A GEMIN5 NOP14 C1QBP FUT8 EIF3E EXOSC8 RPL6 AGO1 RRP12 MTRF1L GRAMD2B NUP188 RFC5 ITPR1 H2AZ2 CLOCK IRAG2 SCAMP4 LIMD1 AIFM1 STRAP FKBP4 SLC10A7 NDUFC2 SMARCA5 NLK NOL11 MCM3 NUS1 PRP4K AASDHPPT PPP1R14B PPIH AKAP8 UBE2V2 BLMH ATPAF1 NASP EXTL3 PCGF6 TRIM14 EIF2A WARS1 ZNRF2 NCBP2 TRMT11 TPP2 KBTBD11 YIF1B ALG5 NUDT5 GTPBP10 PIGK LSM5 SKIC8 NUTF2 NDUFS3 PSMB10 MTX3 TTF2 MTMR1 SLF2 R3HDM1 PRKCSH PLEKHA1 JARID2 ANP32B NMD3 NSA2 NUCLEOLIN ACAT1 SF3B3 SLC39A10 TAF9B DUS4L QSER1 CHD1L POGLUT1 PTAR1 FKBP1A TOMM20 EPRS1 EML4 INTS4 COPS6 RPS23 BTG3 PCNA PARN ACO1 NOM1 SMC6 RNF26 PTMA RPL5 AHCY RPS27A NFATC2IP CDC16 TSLIG3A BRMS1L WDR43 USP16 RPL38 HAUS6 ZMIZ2 CAT RWDD4 THUMPD1 PRMT7 SRRT WDHD1 TCOF1 RPL14 MLLT3 DPH5 DPH6 PMS2 ORC2 DICER1 TOMM70 USP36 POLR1B PHF6 PPIE CILK1 PYCR3 YARS2 MACROH2A1 PFDN2 HDAC2 TIMCC PSMD12 DNMT1 BCCIP SLC50A1 PLBD2 SREK1 MYBBP1A UTP6 UBFD1 BCAP29 SPCS2 FANCM LPIN1 SLC25A40 SLC4A7 NFRKB RUNX3 HACD3 NUP155 VPS50 DDX18 TBCA NAT10 PHB2 SRSF2 ACACA NOL8 DBF4 DEK TPT1 DDHD1 ETAA1 SUOX G6PC3 MRPS17 TMEM64 GCLC SNX30 MRPS5 ATPAF2 ERGIC3 MAT2A RNASEH2A JMJD8 TRIM24 MCTS1 ORC3 PRAF2 PSMA4 TTC27 GTF3C6 FASTKD1 MRPL37 NUDCD1 TARS1 STING1 TRMT10C NAP1L1 BIRC6 HAUS2 TASP1 PCGF3 MRPL49 GSTP1 TMEM209 CCT3 RPL36AL CPSF2 SCLY GTF2I PRPF19 EXOSC2 NOP10 SLC30A5 RPL7 MRPS22 SARNP ALDH9A1 RSL24D1 BOP1 TARDBP TSLIG3B USP5 ECHDC1 GLRX3 HNRNPR ANAPC5 SETDB2 PSMA3 PEX3 ARB2A IDH3B NPM3 DDOST CAB39L ATAD3A RNASEH2B CLCN3 TUFM CRTAP BTAF1 PELP1 JMY TBL3 SRSF6 NUDC COX16 PA2G4 CTPS1 EIF1AD GAR1 PES1 NAA20 MRPS26 RPN2 BOD1 FPGS HSPH1 SELENOW INO80 EIF3K GLRX5 SPICE1 SLC9A7 ARHGAP35 ENY2 EIF4E DDX1 AATF BZW2 GLO1 THUMPD3 IL6ST CFDP1 IDE SRSF10 MDH1 NUP210 AGK TRAP1 HSP90AA1 FASN TUBB PDRG1 RACK1 SUCLG2 E2F6 URB1 TFAM NOP16 PTBP1 TMX2 NOL9 RPS26 TMEM229B TSLIG1 CNP AGO3 MFNG NFATC2 CCT8 RPS3 XRCC6 NCAPD3 EBNA1BP2 KLHDC1 CD48 FBL RPS7 SINHCAF SND1 ELP2 GALNT10 PTP4A2 UTP18 ORC6 USP24 SMC1A SRPK1 PHLPP2 THOC3 VARS1 CTSO HSPD1 SNX2 SSBP3 IVD EIF3L PSAT1 RNF123 RPS17 HYCC2 SEPSECS DENND6A NOMO1 SRSF9 CLPP ZDHHC8 RFC3 FASTKD2 SMC5 RPS8 AEBP2 RRP1B SMARCAD1 KPNB1 GTF3C5 POGZ LRPPRC XPOT PPP4R3A MRPL1 RPS12 YEATS2 PARP2 RPL23 STAG1 FBXO32 SCAF4 SYNJ2BP RFX5 MRPL58 RARS2 LSM4 FANCL SUMO3 NIFK DEXI CNKSR3 MT-ND1 POLA2 VDAC3 TUT1 LSM7 CASP8 METTL16 POLE3 RAD50 PSMD1 WDR12 FAM76B SPOPL YARS1 CCT7 RIF1 SDAD1 RRN3 SSR2 HSPA4 MAP4K3 ISOC1 USP14 SIGMAR1 RPL11 TGS1 GIMAP1 XRN2 NACA PLEKHA3 MRPS27 PTCD3 KHDRBS1 ICE2 TPM1 RBM14 PPP5C RPS3A MAGT1 RCBTB1 PRMT5 FEN1 POLA1 DDX21 RPS21 PCCB TRMT61A ME2 IFT27 RIOX2 MRPL13 MINK1 RBL1 NDUFAB1 ODC1 SMYD3 CPSF6 DNAJC9 ATL3 AMD1 NAF1 DOCK10 HEG1 RPS19 PRPS2 IPO4 GRPEL2 MED24 TIGD2 ATP1A1 ELOVL5 PLPP3 RPS15 ENTPD4 BCKDK CPOX RPL39 PSMC4 HSP90B1 TFDP2 RPS11 EIF3M ZDHHC21 MTREX GYPC USP37 NUDT19 PRPSAP2 DECR2 GPATCH4 SMS RPL30 CRIP1 NT5C RPP30 FOXO1 TBCD EXT2 HTATSF1 TAF4B NUDT21 NDRG3 MPHOSPH6 PITRM1 AP3S2 DOP1A KDM1B RPL37A HINT3 PJA1 NME2 PEBP1 QDPR GNPAT KRTCAP2 THADA BACH2 CDK4 NOL10 MIOS EIF3J TCERG1 SAE1 ZMYM4 RPA1 ATP5PO COX18 AP1B1 CDK8 MCM6 PUS7L KIFAP3 PIGF DRG1 RPL34 SFXN1 GOLT1B APEX1 RANBP1 NUP107 GNL3 EMG1 NR1D2 ST7 METAP1 HSPE1 NDUFB5 RRM1 SLC12A2 KTN1 MESD ATP2A2 RPS15A PECAM1 WDR46 SEC11A USP10 TSN CD2AP SEPHS1 GTF3C3 PPIF NUDCD2 CAPN2 SUMF1 PSMD2 NAA15 UBR7 NCBP1 ABHD12 PDIA4 DHX57 PSMC5 NME1 TEP1 AIDA ABCB7 PREP RAN PPRC1 CALU HADHB NARS2 SSBP1 SLC22A5 HPRT1 BCKDHB PTGES3 RRS1 ANKIB1 RRP15 NIPSNAP1 MANF SCD5 RAD1 PPIP5K2 GLCE MRPL52 MT-ND3 ATP8B2 CDC23 PABPC4 CYP20A1 CSE1L AARSD1 RRP9 SSBP2 TMSB10 DPY19L4 YBX3 TTLL12 DTWD1 GSTZ1 CBLB NAA25 NCOA7 ARMC1 CNOT9 NBN PPP1R7 CEP192 PFAS MARS2 RPS16 CHD9 AGPAT3 HINT1 OBI1 EVL ADSL ELK3 IVNS1ABP CCT6A RPS29 NHP2 XPO5 PRDX3 MLH1 SHQ1 POLR3K UBAP2 RAD54L2 SMARCA4 RPP14 MRPL35 RPA2 SUPT16H BTF3L4 LACTB2 EIF3B MRE11 DCAF17 NUP133 STT3A NOP56 EXOSC9 POLE4 DDX19B CHCHD1 RPL24 WDR74 PSMG1 KCNA3 RPL19 PUS7 PDK2 TIMM50 IPO9 DNAJC11 SRM DNM1L MTX2 ACTL6A RPS4X PSMA2 RBM45 PRDX1 COMMD3 EXOG TAF1A WDR55 NOC4L CCDC69 RPL15 SMPD4 TMEM109 DECR1 SERBP1 ILF3 EI24 NOLC1 ORC5 ATP5MC2 LLPH MYC SGPP1 EMC6 MTARC2 SLC29A1 VPS41 NSMAF ALG3 RPL12 NDUFA9 POLR3E PDE7A PRMT3 DNAJC21 OPA1 PGRMC2 MBNL1 POLE2 PAICS L3MBTL2 MTIF2 HIBADH THOC1 SPCS3 TADA2A KLHL22 TXNDC5 ATIC MTHFD1 ATL2 NVL EIF2AK4 DTX3 PDIA6 CYB5B HDHD5 DHX33 TPRKB MIX23 FARSB SF3A1 DDX47 EEFSEC PPP3CB GLB1 STIP1 SSB MSH2 RPF2 SHMT2 NSMCE4A UTP3 LRRCC1 IPO8 CAMK2D TBC1D8B RPS18 EIF5B USP1 LUC7L3 RPL35 PRPF31 MDN1 URB2 CSRP1 THOC7 ATAD2 SNRPE EIF3H NSDHL ETFA ANAPC1 RBMX INTS2 CUL2 MPRIP PUS10 RAB3GAP1 RPS13 DDB1 GTPBP4 SLC25A4 RPL41 MAPDA PDCD11 HABP4 TCP1 SRP68 TDP2 AKT3 THAP12 MTIF3 HAT1 KDM5D CAMTA1 PSMG2 MTG1 GPAM ATM TIMM17A PDLIM1 RSL1D1 NRIP1 CBR1 SIAE DROSHA HELLS TSR1 MAK16 AIMP1 ITPR3 RPL13 DPYSL2 LTV1 EFTUD2 SUCLG1 P2RY10 PSME3 GNPTAB HSP90AB1 CLTB SPECC1L DMAC2 FBXL17 BMAL1 ALG11 RPL22L1 HEATR1 UQCC1 YLPM1 DUSP2 OLA1 PRKDC AKAP11 DPY19L1 TOMM5 MCM2 SLC35A1 RPAP3 EXOSC3 DNAJC3 CHD3 NUDT9 ADH5 RPL35A HSPA9 IMP3 NME7 TRIT1 RPL10A PSMD7 USP48 ALKBH8 RPL36A STT3B MTRR MTA1 POP1 MSI2 SESN1 HAUS1 ABCF2 SMARCB1 PHTF2 CSTF2 RARS1 G3BP1 PCCA MBTPS1 OTUD4 RBM15 ZBTB25 POLR1E POLR3B KTI12 POLR2F PGM3 LYAR RPS24 TCF12 PSMD14 ALDH18A1 WDR3 SRCAP BPGM RBM4 ABCE1 SLC7A1 PTCD2 NKRF MTR DOT1L GUF1 RPS10 NPM1 LARP7 TUSC3 RABGGTB POLD3 RCL1 TOPBP1 LRRC8C CDKAL1 RANGAP1 ASH2L NOL7 MPHOSPH10 SMAD1 NUP93 HSF2 DIS3 RPL9 SMYD5 SEC61A2 KDM2B RTTN BRIX1 RPSA PARK7 TERF2 STYX PPP2R1B UCK2 TIPIN UTP4 LANCL1 AFG2A COPS2 DPY30 NOC3L MSH6 TXNL1 MCM5 HDAC3 SLC35B4 HNRNPAB LMAN1 PRKACB CFAP20 REXO2 NEDD1 DIMT1 UBA2 RBBP7 SLC35D1 GART TTC21B ESF1 TOMM40 DNAJC1 MMACHC SSRP1 ARV1 MTBP EXOSC1 PTGR3 CETN2 TSPAN3 XPO4 ATR KAT2A MMP7 NDUFAF2 PTDSS2 SNRPB2 BPNT1 EIF2S1 DESI1 NDUFAF4 FTSJ3 SLC5A3 PSMA5 RPL10 ZMYND19 TRA2B METTL1 INTS7 ARHGAP12 AK3 TENT2 ACSF2 DPAGT1 EIF2S2 TBC1D19 TTLL4 MEMO1 AKR1B10 TVP23B PYGB EEF1E1 TOGARAM1 NUBP1 LRRC40 PTCH1 LAP3 PRIM2 TIMM23 MOSMO POLD2 MTHFD1L CLNS1A SEC24A USP31 HNRNPH1 SLC7A6 TXNDC11 CHD6 IQCB1 GGCX HNRNPA0 SLC38A1 EFR3A CNBP UTP20 SNU13 PPAT ENTPD6 MECR MAP4K1 WDR75 RPS2 GMPS ELP1 DDX56 PDS5B BLVRA RPL4 MRPL19 OXCT1 DDX10 GALNT1 MRPS30 TMEM147 SLC25A36 TAF1B ECE1 DDX19A MRPL50 MRPL15 ELP4 NUP43 SLC11A2 ANXA6 MRPL11 EIF2B1 BRCC3 PPIL3 SNRPG GRAP2 MDC1 PEPD PUS3 ECD SGF29 PNPT1 CD99L2 WDR91 RFTN1 C2CD2 GNA11 LPAR5 DERA RPL13A CBX3 COXFA4 SET TFB2M SRSF7 HLTF NIP7 RPL3 TRMT1 MOGS EEF1B2 RPP38 MINPP1 NDC1 MCCC1 CEP76 ANP32E ZNHIT6 CUL5 TRIM27 SMARCC1 RBM15B KARS1 CNIH1 SNRPD1 HACE1 UTP11 IPO11 TERF1 SPATA6 HSPA14 CBX5 NAA40 FYTTD1 PWP2 EIF5A RPL27 GRWD1 RABIF POLI MTDH SPART RBM17 GNPNAT1 DDX20 PAXIP1 NUP160 ABL1 GTF2H2 EIF2B3 PML LRRC8B PHTF1 ZNF260 FN3KRP DTYMK SF3A3 ZWINT CMC1 POLR2B NUFIP1 PTPA RUVBL1 CEP63 AIMP2 CDT1 AAAS DNAJC7 PTPN4 ADSS2 RPS20 FYN RRAS2 FBXO21 ERCC6 MCM4 FXR1 CHCHD3 JPT1 APPL2 LY9 QTRT2 S100A10 ELP3 HADH GTF2H3 RPS5 DCP1B SHPRH RPL31 METTL17 UTP15 ERAP1 GMDS ASRGL1 ESYT1 SNX5 CCT2 BUB3 AFG3L2 NUCKS1 RPL36 MYEF2 M6PR RPN1 FAM78A NANP ZW10 LDB1 LAS1L PVR VKORC1 SLC39A6 TFB1M RPLP1 RTEL1

Column: NIHMS455856-supplement-3.xls-MF_upregulated-Unnamed_1
Caption: under-expressed genes for each of the main eleven lineages, compared to all other lineages (**Supplementary Table 2**)
Genes (241): SBF2 YIPF5 PF4 INPPL1 GOT1 TMEM141 DNASE2 ARL8B SLC38A12 B4GALT6 FCGRT DAB2 DPP7 CD163 GUSB CCL7 SNX24 SLC17A5 CFB CTSB CFH CTSL RRAGC CLCN7 NFIA CTSZ PLAU CRYL1 MRC1 CCL24 GDE1 CMTM4 RHOBTB1 COPZ2 NFXL1 SLC7A8 ENGASE TIMD4 DYNLT3 MANF MERTK SLAMF9 PLXNA4 HSD17B4 CLOCK MMP2 DHRS3 GLUL TCIRG1 C1QB FRMD4B SLC16A7 PROS1 SLC30A1 KCNJ10 CAPZA2 AGMO SPON1 CTSF GAS2L1 IMPACT LPAR1 RBM7 SRGAP2 P2RX4 ADAM9 GRN STARD9 FBXO32 SCARB2 LIX1L UAP1L1 ETV1 AXL MPV17 GLA PDLIM4 MYO7A HEBP1 NR1H3 NCEH1 MITF PLXNA1 PEPD SLC29A3 SLCO2B1 C1QA RENBP PLA2G15 FBLIM1 MS4A7 AIF1 ADAP2 TMEM86A CMTM3 EEIG2 CCRL2 NXT2 GBP1 BAIAP2 MYOF ATP6V1C1 IL1A MMP12 ASAH1 TANC2 CLCN5 SLC39A1 NENF HSPA5 HEXB ANG STX12 PLCD1 PCYOX1 STARD8 NUCB2 CNDP2 SCN1B SORBS3 MFSD11 BLVRA GNA12 TMEM87B SERPINB8 DEPTOR DST SLC36A4 SIGLEC1 GDPD1 RAB3IL1 GBGT1 PLOD1 BCAM S100A1 SDF2L1 MMP14 SCAMP5 LIPA TPP1 PON3 CYSLTR1 ITSN1 EMP1 NIPA2 CXCL1 ATF3 SELENOP CREB3L2 GNS CTSC EFEMP2 INSIG1 LGALS3BP LMBRD2 ACP2 MAFB HEXA CTSS HOMER1 SASH1 SULT1A1 BPNT1 TMCC3 NAGK CCL2 C3AR1 BATF2 NHLRC3 OPHN1 ARSK NUAK1 RASGEF1B PMP22 HAGH ARSA DRAM2 PLBD2 FOLR2 PON2 LMNA ECM1 ACO1 PLTP MTMR10 CAMK1 MTM1 F7 LGMN TMEM106A LPL SERINC1 PDXK MMP13 C1QC LRP12 COL14A1 JUP TTYH2 SERPINE1 C4B GAB1 PLA2G2D VPS18 BLVRB PDGFC STAB1 SLC3A2 CHST14 PLEKHM2 PLXDC2 TRIM47 ITGA9 SLC38A6 CTNND1 TREM2 HS6ST1 ACOX1 TMBIM1 GPR160 RAB11FIP5 LTC4S VAT1 FEZ2 GAS6 HPGDS NHERF2 MSR1 CTNS RGL1 LEPROT ADAMDEC1 TM4SF19 TBXAS1 LDAF1 AKR1B10 NAGLU PTGS1 IGF1 GPX3 ABCC3

Column: NIHMS455856-supplement-3.xls-MF_downregulated-Unnamed_1
Caption: under-expressed genes for each of the main eleven lineages, compared to all other lineages (**Supplementary Table 2**)
Genes (53): UNC13D RHOF PARVG EIF4EBP2 PGLYRP1 RNF38 NFATC3 FRG1 GSK3A DISP1 PAPOLG REPS1 SPATA13 MBNL3 LMTK2 FAM107B HSH2D GATAD2B AGAP2 TBC1D10C RBM38 ZER1 LTB CABLES2 RP9 MAP4K2 SATB1 FMNL1 ARL2BP L3MBTL3 TRAF3IP3 YPEL1 SH2D3C ARID1A MKNK2 SDR39U1 ZDHHC18 CYFIP2 IKZF1 SIAH1 SPN BRD3 ATXN7L1 CCND3 RDH12 STK4 SP110 ATF7IP ELK4 VEZF1 MAP4K4 PSD4 MOB3A

Column: NIHMS455856-supplement-3.xls-MO_upregulated-Unnamed_1
Caption: under-expressed genes for each of the main eleven lineages, compared to all other lineages (**Supplementary Table 2**)
Genes (97): ARHGEF10L STXBP6 SERPINB10 TPPP3 FBXO4 SRSF9 C1GALT1C1 PTPRO MS4A4A NKIRAS2 ENO3 GCH1 GPR35 SMPDL3B CAMKK2 HPGD CYTH3 ALAS2 SLC12A2 PLXNB2 MOB3B HTRA2 KRT80 CD300E HPSE PLAGL2 COX6A1 TMEM26 LENG9 PID1 PRKAB2 RDH10 LRP1 ACE GRK5 IRF5 BMF NR1D1 KLHL5 RCAN1 TNFRSF1B F10 ARHGAP27 ARHGAP39 ABI3 TMEM109 GNGT2 SEC61B CD300LG UCP2 TREML4 BAK1 SCARB1 RAP1A TMEM150B CPT1A SIK1 NR4A1 PLOD3 RRAS AGPAT4 THBD NR2F6 TMEM51 GALNT9 TLE1 SMPDL3A SLC35H1 FLT1 S100A4 FZD7 NRROS BAG3 TREX1 PPARG PLAC8 SEC61G ADAP1 SUSD3 MYO1G APBA1 ZFYVE9 CALHM6 CX3CR1 DNA2 GLUD1 ABCD1 ASPNAT TICAM2 ADORA2B LDLRAD3 TGFB1 APOC2 TIFAB IL10RA CALHM2 NUPR1

Column: NIHMS455856-supplement-3.xls-MO_downregulated-Unnamed_1
Caption: under-expressed genes for each of the main eleven lineages, compared to all other lineages (**Supplementary Table 2**)
Genes (27): CDC27 IFT80 YTHDC1 JMJD1C SRPK2 DENND1B SCAPER PALS1 RBM25 SYNE1 OTUD7B GABBR1 BBS9 MANEA ZMYM5 YME1L1 CD164 SCAI TMEM106B HP1BP3 ZYG11B GCC2 MPP7 PIK3R1 MGAT4A PCMTD1 ARID4B
